Paper: PMC11833567
Source: Rummagene, which extracts columns of genes from supplementary tables. Genes are given as human symbols even where the study used another organism, and not in the table's order.

Column: jtd-17-01-93.nxml-Table_1-Fusion_partner
Genes (50): CPE PPFIA1 PNPT1 LRRC1 LMO7 RSRC1 SLC34A2 FSIP2 KIDINS220 SDK1 CCNY F3 ITPRID2 THUMPD2 KIF13A GPR75-ASB3 RNF144A PDK1 LTBP1 CDCA7 DHX8 CCDC85A SMPD3 MRPS9 NLRC4 NBEA STK3 PARD3 GHR LIMS1 INPP5D LRRC4C RMDN2 KANK1 COX7A2L TMED2 CTNND1 ARHGAP5 HIVEP1 ATIC HLA-DRB1 HPCAL1 GCKR INTS10 SETD3 PLB1 SLC8A1 GPC1 UGP2 CACNA1D
